Paper: PMC5049763
Gene lists read by software from the paper's tables and supplementary files (Rummagene). Names were converted to human gene symbols, whatever the organism studied; row order is not kept.

Column: pgen.1006260.s007.xlsx-Supplementary_table_6-Unnamed_6; pgen.1006260.s006.xlsx-supplementary_table_5-Unnamed_3
Caption: which three genes were also significantly prioritized in the GRAIL analysis (S5 Table and **S6 Table**)  Results from the DEPICT analysis.(XLSX)  Click here for additional data file
Genes (7): CHST11 DOT1L GNL3 IGFBP3 PIK3R1 SLBP TGFA

Column: pgen.1006260.s007.xlsx-Supplementary_table_6-Unnamed_7
Caption: which three genes were also significantly prioritized in the GRAIL analysis (S5 Table and **S6 Table**)  Results from the DEPICT analysis.(XLSX)  Click here for additional data file
Genes (15): CHST11 CSNK1G2 DOT1L EYA2 FGFR3 IGFBP3 KLHL42 PIK3R1 REXO1 RUNX2 SENP6 SULF2 UPK2 VAX2 WDR82

Column: pgen.1006260.s008.xlsx-Supplementary_table_7-Unnamed_1
Caption: growth in humans; for 50% of the loci, a skeletal syndrome gene was present (**S7 Table**)  Human and Mouse Phenotypes, gene expression in healthy tissue (human, mouse).(XLSX)  Click here for additional data file
Genes (148): ABCG4 ABHD17A ADAT3 ADCY1 ADD2 ALDH1L2 AMH ANKRD53 AP3D1 ARCN1 ASPNAT ATP5MG ATP6V1B1 ATP8B3 BAP1 BCL9L BMAL2 BTBD2 C2CD2L C2orf42 CCDC91 CD3D CD3E CD3G CDC50A CDC5L CENATAC CHST11 CLEC4F CLIC5 COL12A1 COX7A2 CSNK1G2 CTBP1 CXCR5 DDX6 DNAH1 DOT1L DPAGT1 DRC12 EID3 EYA2 FAM53A FGFR3 FIGLA FILIP1 FOXR1 GADD45B GLT8D1 GLYCTK GNG7 GNL3 H2AX HINFP HMBS HYOU1 IFT46 IGFBP1 IGFBP3 IMPG1 ITIH1 ITIH3 ITIH4 IZUMO4 JAML JSRP1 KLF16 KLHL42 KMT2A LETM1 LINGO3 LMNB2 LSM7 MAEA MANSC4 MKNK2 MOB3A MPZL2 MPZL3 MRPS35 MUSTN1 MYO6 NCOA3 NEK4 NELFA NHERF4 NICOL1 NISCH NLRX1 NOPCHAP1 NSD2 NT5DC2 OAZ1 ONECUT3 PBRM1 PCBP1 PCYOX1 PEAK3 PHF7 PHLDB1 PIK3R1 PLEKHJ1 POLN PPFIBP1 PPM1M PRKCD PTHLH REP15 REXO1 RFT1 RPS25 RUNX2 SCAMP4 SEMA3G SENP6 SF3A2 SFMBT1 SLBP SLC41A2 SMCO2 SNRPG SPCS1 STAB1 STIMATE SULF2 SUPT3H TACC3 TGFA TIA1 TIMCC TIMM13 TLR9 TMEM129 TMEM25 TMPRSS9 TNNC1 TRAPPC4 TTC36 TWF2 TXNRD1 UBE4A UPK2 UQCC5 UVSSA VAX2 WASHC4 WDR82 ZMYND8

Column: pgen.1006260.s009.xlsx-Supplementary_table_8-Unnamed_6
Caption: (eQTL) and nonsynonymous variants in LD (r2>0.6) with the lead SNP of a locus (**S8 Table**)  eQTL analysis of hipOA related SNPs.(XLSX)  Click here for additional data file
Genes (6): AP3D1 KLHL42 NT5DC2 PIK3R1 SLBP SUPT3H

Column: pgen.1006260.s006.xlsx-supplementary_table_5-Table_S5_Results_from_the_GRAIL_analysis
Caption: (FDR >0.05), from which three genes were also significantly prioritized in the GRAIL analysis (**S5 Table**)  Results from the GRAIL analysis.(XLSX)  Click here for additional data file
Genes (40): ALAS1 AMH AP3D1 CHST11 DOT1L GLYCTK GNL3 IGFBP1 IGFBP3 ITIH1 ITIH3 ITIH4 IZUMO4 MUSTN1 NCOA3 NEK4 NISCH NT5DC2 PBRM1 PIK3R1 PTHLH REP15 RFT1 RUNX2 SENP6 SF3A2 SFMBT1 SLBP SPCS1 STAB1 STIMATE SULF2 SUPT3H TACC3 TGFA TLR9 TMEM129 TNNC1 TWF2 WDR82

Column: pgen.1006260.s006.xlsx-supplementary_table_5-Unnamed_4
Caption: (FDR >0.05), from which three genes were also significantly prioritized in the GRAIL analysis (**S5 Table**)  Results from the GRAIL analysis.(XLSX)  Click here for additional data file
Genes (12): AMH CHST11 DDX6 IGFBP3 ITIH3 MYO6 PIK3R1 PTHLH RUNX2 SLBP SULF2 TGFA

Column: pgen.1006260.s012.xlsx-Supplementary_table_11-Unnamed_4
Caption: region, of which 85 were non-synonymous and one was a stop-gain mutation (Table 5, **S11 Table**)  Association results of all Exonic variants (identified with Exome-seq) and mJSW.(XLSX)  Click here for additional data file
Genes (15): CHST11 COL12A1 DOT1L FGFR3 GADD45B GNL3 IGFBP3 KMT2A NCOA3 PIK3R1 RUNX2 SLBP SULF2 TGFA UPK2

Column: pgen.1006260.s011.xlsx-Supplementary_table_10-Unnamed_1
Caption: genes that were differentially expressed in OA lesioned cartilage versus non-lesioned cartilage (Table 4, **S10 Table**)  Gene expression in human cartilage tissue (differential expression)(XLSX)  Click here for additional data file
Genes (64): ADAT3 ALDH1L2 AP3D1 ARCN1 ATP5MG BAP1 CCDC91 CDC50A CENATAC COL12A1 COX7A2 CSNK1G2 CTBP1 DNAH1 DPAGT1 FGFR3 GADD45B GLT8D1 GNG7 GNL3 HINFP HMBS HYOU1 IGFBP3 LMNB2 LSM7 MAEA MKNK2 MPZL2 MRPS35 NCOA3 NISCH NLRX1 NT5DC2 OAZ1 PCBP1 PCYOX1 PHLDB1 PIK3R1 PPFIBP1 PPM1M PRKCD PTHLH REXO1 RPS25 SENP6 SF3A2 SFMBT1 SLBP SLC41A2 SNRPG SPCS1 STAB1 SULF2 SUPT3H TGFA TIA1 TIMCC TNNC1 TRAPPC4 TWF2 TXNRD1 WDR82 ZMYND8

Column: pgen.1006260.s010.xlsx-Supplementary_table_9_2-Unnamed_6
Caption: variants in LD (r2>0.6) with the lead SNP of a locus (S8 Table and **S9 Table**)  Non-synonymous variants linked to the GWAS SNP.(XLSX)  Click here for additional data file
Genes (8): CHST11 DOT1L GNL3 IGFBP3 PIK3R1 RUNX2 SLBP TGFA
